Source: Rummagene, which extracts columns of genes from supplementary tables. Genes are given as human symbols even where the study used another organism, and not in the table's order.

Genes (6): AKT1, GAPDH, PCNA, PECAM1, SMTN, TPM4
Column: EHF2-9-3221-s001.docx-0-Primary_antibodies; EHF2-9-3221-s001.docx-0-Supplier
Caption: preparation and unmasking of antigens, the sections were incubated with specific primary antibodies (Table **S1**)  Table S1. Antibodies information for immunohistochemistry (IHC), immunofluorescent (IF) and western blot  Click here for additional data file

Paper: PMC9715787
